Paper: PMC5764334 (part 5 of 6)
Source: Rummagene, which extracts columns of genes from supplementary tables. Genes are given as human symbols even where the study used another organism, and not in the table's order.

Column: pone.0190950.s002.csv--Unnamed_89
Genes (129): SIAH2, TBC1D3G, RPGRIP1L, KCNMB3, SMAD7, KCNC1, LONP1, HOXB13, BBS7, SLC34A3, RAMP2, COL9A2, WNT5A, DAB2IP, VRK2, WASF2, CLDN23, RAMP1, IKBKB, GLRA1, IL6R, PARVG, CCL21, ARHGEF37, EPHA7, FGFR3, NFAM1, F2R, ATP13A4, CIDEC, SIRT1, PLD6, FKBP1B, GLI1, SERINC1, MEP1A, LRP1, KCNG1, C3AR1, SLC39A6, PRSS27, GPRC6A, ATP13A1, DCTN2, BSPRY, CAMK1, AVP, KCNJ5, MAPK3, COL11A1, MCHR1, ELMO3, SEMA4F, PLCG2, GNRH1, KCNK18, CALHM1, PYGO1, SLC31A2, SLC3A2, RGL1, AHCYL1, FGFR2, TBC1D15, SFTPC, ATP2A1, AVPR1A, TTL, GDF11, IGSF8, FBXW4, AMHR2, JAK2, SLC3A1, GSK3B, LCK, SRD5A1, SOD1, TEK, CLEC5A, FOXC1, GNAO1, LIME1, THOC5, CAMK2B, CDKN2AIP, GJA4, TPRN, DMPK, MAP3K9, CATSPER2, ILK, ARHGAP29, CACNG6, SHANK3, WNT10B, NFKB2, PAX6, DVL1, WNT11, MS4A2, MSX2, MAPK7, SLC12A4, CHRNA7, SLC17A3, NSF, CCL19, NCKAP1L, APP, EXOC4, LIPH, GTPBP4, ERBB2, CYTH3, CLCN1, RHBDF2, FZD5, RPS6KB1, TPD52L1, LCP2, KCNJ13, ADORA2B, LZTS1, FZD6, CACNA1I, NMU, EXOC8, TNF

Column: pone.0190950.s002.csv--Unnamed_90
Genes (131): PHACTR4, HOXA5, CACNG8, AKT1, SMAD2, KCNG2, BMPR2, SNCAIP, SLC38A11, MAPK3, TLN1, ACAP1, DPYSL3, SOST, KCNT1, RIPK2, MAP6D1, FOXJ1, SRF, PLEKHG6, EPB41L5, YWHAH, IL12A, PLA2G12A, ULK1, EEA1, AICDA, TPCN2, MMP11, NET1, EZR, MGAM, HLX, APLP1, LRP4, OBSL1, WNT11, RET, CACNA1H, ATP13A1, WNT3, PTK2, CYP19A1, PLOD2, SLC26A2, EIF2B4, VDAC2, ADRB1, TNFRSF11A, P2RX3, ACTN2, DRD1, ATP1A3, CDH3, ATP1A1, RARA, CD19, RYK, VWA1, CACNA1G, EXOC8, AFG3L2, NID1, HEY2, PDGFB, TGM2, SHH, PIK3R1, F7, IL2, CAMK2B, TLR6, SH2B2, ALDH1A3, ATP2C1, WNT2, DDN, GRK2, RAMP1, MYLK2, SLC26A4, TPCN1, AP3S1, RAB3IL1, LHCGR, ADCY3, TEX101, NPPB, ARHGEF1, CACNA2D1, TRIM10, PTK7, NEUROD1, NODAL, RAPH1, GNB1, LNPK, RIGI, MIA3, CDKN1C, PROCA1, KCNC4, ATP6V1H, CACNA1S, DDR1, BCR, RACK1, ANG, WNT4, SLC3A1, KCNN1, NCOA2, MINK1, PCDHB1, TBC1D10C, EIF2B2, TIAM2, LIMK1, GABRR1, CALD1, MAPK8IP2, STXBP5, SBDS, FEV, GREM1, IGFBP5, CALCA, SLC30A5, MAPK1, GALR3, CCL5

Column: pone.0190950.s002.csv--Unnamed_91
Genes (135): GPCPD1, GAS6, RARG, DLG1, SLC30A3, NET1, KCNC2, ADORA2A, GMIP, ITGA2B, TPCN2, SERP1, WNT7B, CDH2, TINAG, P2RX1, FZD4, PRSS27, EIF2B5, WNT3, FOXD4L1, GAA, TTK, DPYSL3, MYO10, PLA2G10, SOX11, SLC38A11, ATP4B, CTNNB1, CNTF, MASTL, ABHD5, CABYR, DLX1, ABCB4, GRIN2C, PTPRO, CALM2, CACNB3, PSEN2, CYP11B2, PMCH, IDE, SH3PXD2B, IL1A, HAX1, NRP2, CELA1, PRSS57, SCN2A, COL2A1, MYL6, JAK2, SOD1, CD48, NMRK2, KCNK13, ARTN, CHRNA10, PTGS2, HLA-DQA2, CFTR, ABCC9, IL13, RUNX2, GHSR, SCNN1B, CEBPA, MAP2K7, ARHGDIA, MPP7, KCNJ5, SELE, UBE2V1, TRPC1, SLC22A4, ST7L, CCR1, KIFAP3, MT1A, BMPR1B, FGD2, ITGAV, SMAP1, FGFR3, CIDEC, GABRG1, ISLR2, OXTR, FERMT1, S1PR4, SLC12A5, GAP43, RP1, PDGFB, GDF2, EPHA4, RGS6, SCN5A, GDF7, RPS6KB1, DYRK1B, ASIC1, NOD1, CHUK, FSHB, RASAL1, MYORG, HOXD13, FGFR1, ACTB, LRRC26, SLC38A7, GRIA4, FGF10, FICD, SMPD1, CCR4, PTCH1, TGFB1, ATP6V1H, SLC12A2, SESTD1, APBB1, TRIM28, COL8A2, RELA, BAG1, PTPN1, CD3G, MAP1B, FLT4, EPHB4, JPH1

Column: pone.0190950.s002.csv--Unnamed_92
Genes (127): TBCK, EZR, MET, BAZ1B, APC2, CXCL10, SHANK3, TFAP2C, NPC1, PTCH1, NCK1, CACNG5, LCP2, MEF2C, GCM2, HCRT, CITED2, ASIC5, CCR1, XCL1, ACTN2, CYP19A1, SP9, DRD3, ITGA5, SH2D2A, FGFR1, HRAS, SLC4A7, KCNIP2, TEK, ATP5F1E, ADRB1, NKX2-1, TCF7, PYGO2, AKR1C3, DLX2, APOE, ERBB2, GCLC, FOXF1, FKBP1B, TPM1, MAP4K5, IGF1, AGRN, JMJD6, LRP4, PLEKHG4, WNT3, ABCC9, WNT7A, SNCG, PRRX1, DGKQ, KCNAB2, AFG3L2, CFL1, SIPA1L1, SLC38A7, FZD1, BCL2L1, COL3A1, NTRK2, RAB27B, KCNA7, HMOX1, PIK3R2, KLHL17, KCNJ4, AQP5, CACNG6, HMGCS2, BMP8B, VGF, HEY2, DOCK5, CNGA4, NRDC, RAMP1, MYO1B, ANO8, CASQ1, PLCG1, F7, ASIC1, PLXNB2, GABRA5, PRCP, DOK1, FRMPD2, PLD6, CXCL12, IL7, DPEP1, HTR2B, CTNNA1, PPARA, CACNA1S, AMIGO1, WNT1, TRPM7, LAT2, JUN, ZDHHC17, HLA-DRB1, HES5, CEP57, VEGFC, SLC17A2, RHOC, NCKAP1L, CXCL14, ATP1B2, PNLIPRP1, TRPM2, KCNT1, RAB3GAP1, HOXD13, ASAP2, ANG, EIF2B2, ADAMTS3, ARHGEF12, PTH2, TMEM38A

Column: pone.0190950.s002.csv--Unnamed_93
Genes (131): CNTN2, GABRR1, PDE6B, KCNK7, MAP2K1, SOS1, RAB23, PAK2, CACNG8, USP8, ATP5F1E, DYRK3, SLC1A2, GABRA5, ADORA2A, PIK3R3, ITGA2B, COL18A1, FOCAD, DCHS1, PPARA, NMRK2, SCARB1, MSC, BMAL2, TREML1, MYOZ1, KCNC4, PTEN, CCL19, TRAF6, RHOA, ABI3BP, USH1G, CACNA1A, CCNE1, PLA2G15, ABCC12, NKX2-5, CACNB3, MAPK11, MMP28, FGD2, NEDD4, TRIM16, ZAP70, FGFR4, SEMA4C, ARHGEF33, SCN2A, LIMK1, ETV4, HOMER1, HMCN1, BCL2L11, LCK, TGFB1, PRSS57, IL6R, CLCN3, NR2F2, UBE4B, CIDEC, C5AR1, FOSL1, TBC1D15, FGFR3, XCL1, ATP1A2, GDNF, KCND2, CLCA1, DRD2, ATP1A4, CHRNB1, HABP2, RPGRIP1L, GDF2, ARHGEF5, FOXK1, BCL11B, JPH3, HOXA1, SLC10A1, C1QTNF2, GDF5, NISCH, HTR2B, TLR6, CLCA2, BSG, SEMA3A, WFS1, MAPK8IP2, NR1H4, PIP5K1C, ERRFI1, MN1, SNX21, PTK2, PLCZ1, SWAP70, ADIPOQ, LIF, MET, WNT5A, LILRB2, SPDEF, WNT7A, SCN1B, CD86, C3AR1, CAMK4, COL10A1, FSHB, KCNJ11, QRFP, KCNJ3, TRPV2, CACNA1S, DUSP6, USP19, PITX3, NF2, GRIA4, IGF1, LDB1, SALL1, CCL3, FZD9, GNAO1

Column: pone.0190950.s002.csv--Unnamed_94
Genes (125): PITX1, SIPA1L1, FOXC1, RACK1, DYRK1B, AMH, NLGN2, REST, MS4A2, SKIL, KLF4, RGS1, NRAP, JPH3, CACNA1I, MAPK3, HEY2, NOD1, VASP, AVP, HOMER1, GOT1, SNX15, SIN3B, PTPRO, RGS12, PAX6, EZR, CDH3, MLH1, MNDA, SLC39A14, GRIN1, ITGA5, TYRO3, ATP1A2, CAMK2B, TRPV5, APEX1, LNPK, CD3E, CXCL12, TMEM68, RARRES2, ATP6V0A4, SLC10A1, TBC1D19, LYPLAL1, GTPBP4, IGFBP4, STIM2, SESTD1, ASIC3, MT3, WNT1, MSX2, TPM1, WNT7B, FSTL3, RELB, MAP3K11, NLN, ANKH, KCNJ4, PTPRC, CD226, HTR5A, TLN1, PSEN1, WNT5A, KCNK9, XCR1, NOG, LILRB1, FAM3B, ACTN4, KCNE4, SRRD, FBXO8, NDEL1, PRCP, ADCY4, ATP2A1, CRIPTO, DOK2, DAGLB, SCN10A, CD19, FGR, WNT7A, SLC22A11, ADRB1, CCL21, FGFR2, PRSS54, MIXL1, FGD2, STRC, PGM5, PLEC, THBS4, FCN3, WNT3, RXFP3, SHANK3, LAMP5, SLC22A8, KCNJ12, STK39, F2RL1, ZP3, ATP6V1A, CNIH2, KCNH2, MYL3, ARHGEF33, NOXA1, BCL2L1, KCNG2, EN1, SLC12A2, CCL4, EDN1, WFS1, SSH3

Column: pone.0190950.s002.csv--Unnamed_95
Genes (123): EPHB4, KCNC2, GRB7, HOXA2, NFAM1, JAK2, PTK7, PDGFB, PYGO1, PTCH1, BASP1, CCKBR, TGFB1, CNGA4, BMPR1B, SERPINE1, IBTK, TRPV2, P2RX2, AKT2, EPHA4, LAMTOR1, SRCIN1, FBXW7, VASP, HGFAC, HABP2, SIX1, YBX1, HSD11B1, ARHGAP35, PHACTR4, STK25, TMEM37, WT1, AIF1L, LEMD2, MYORG, LCP2, DLL4, BCR, PDE5A, CRACR2B, EFNA1, KCNG1, GABRB2, TTL, RARG, PDZK1, SLC22A8, STRC, UNC13D, IL20RB, GNAT2, SIRPA, SPO11, GHR, ULK1, MPDZ, CX3CR1, MSX2, GPAM, TOMM40L, ATP6V0E2, MPZL2, MUSTN1, DRGX, CEL, CALCA, GAD2, IGFBP3, HCN2, ATP6V1A, SIPA1L1, ERBB2, CLDN19, FGFR1, LIN7A, GRK2, ITGA2B, ENTPD2, IL2, CACNA1A, OTOL1, SMO, CNN3, ADAMDEC1, SLC20A2, SHANK3, FOXJ1, RIPK3, PIP5K1C, PTGIR, AGT, SLC38A2, KCNV1, KRTAP21-2, CCL3, KCNK2, ADRB1, HMGCS2, CRIP1, SLC16A7, MAPK1, LRP4, ITGAV, PSEN2, CATSPER1, KAZALD1, NCKAP1L, ATP13A1, CAPN3, TAB2, USP19, RIPK1, CACNG6, KCNAB2, PRKAA2, PTPRC, CHRNB1, DDR1, ATP6V0A1, CCL5

Column: pone.0190950.s002.csv--Unnamed_96
Genes (122): SPHK1, HIF1AN, KCNS3, PHF12, CCL21, DPYSL3, CRACR2B, ZAP70, MYO10, JAK3, KCND2, WFDC1, PLA2G7, AATF, DLX5, RARA, CHRNA1, SHH, UGT1A1, ADAMTSL5, EDNRB, HAX1, ATP6V0E2, SLC38A2, MXI1, OSGIN1, NPTN, ATP12A, SLC30A3, TAB2, EIF2AK3, IGFBP5, FZD4, SALL1, RYK, RHBDD3, EFS, IGFBP6, GNAI3, SEMA3A, TDP1, PTGS2, BPGM, RAB8B, TLR5, PTPRO, SIX1, OMG, SH2B2, PITX1, CACFD1, KCNH2, NDEL1, CCT8L2, PLCG1, JAK2, MAP1B, CACNA1A, ADAMTS1, IL1B, DRD3, ATP6V1H, NRDC, NOG, RND1, ERBB2, NOTCH2, YY1, TBC1D26, SLC5A5, BSX, CTNNA1, PRSS54, CAD, SLC13A4, WNT3, SERPINF1, IL33, F2R, APP, RGS1, VLDLR, CLK2, SFTPA1, DST, CACNB3, CALCRL, CACNG8, AQP6, NODAL, DICER1, BMPR1B, MET, NID1, KCNK9, TIMM9, WNT4, EPHA4, PRDX6, GABRG1, KCNJ16, IGFBP3, PSEN1, FLRT3, PICK1, HTR2B, ABHD5, KCNAB3, ARHGEF10, CHRM3, ITGA5, COL7A1, PGM5, TRPV6, CELSR2, BBS7, LYST, TSC1, ITGAE, GRIN3B, IKBKB, CD79A

Column: pone.0190950.s002.csv--Unnamed_97
Genes (118): RAPSN, PRKAR2A, LAMB2, IFNLR1, ACTN4, FGF8, JAK3, FGFR1, ISLR2, ITK, ACTN2, RAB23, TMEM68, FGFR4, BRAF, MYLK, ACD, KCNK4, ADAMTS1, IGFBP5, GRTP1, FGF1, PPP1R13L, DMP1, PSEN2, HCN2, EEA1, KCNK3, NIPBL, GRIN3B, SMAD4, ARL6IP5, HTR3E, PLCG1, THBS1, KCNE4, PTPRZ1, RIPK2, FGFR2, DRD2, ABCC9, IGSF8, KCNT2, ATP6V0D1, CLCN2, PIP5K1C, PSEN1, CDKN2D, COL3A1, RHBDD1, IGFBP3, NKX2-1, ABI3, RET, NF2, TRPC1, WNT7B, APOC1, RCC1, DLG4, PREX1, HPN, WFDC1, HLA-DRB1, F2RL1, CCL11, NAGLU, SRCIN1, RUNX3, POU4F2, NR3C1, COL2A1, FKBP1B, NTRK2, LRTOMT, ACTN3, SLC1A1, PLD4, TIRAP, IBTK, KCNK2, CACNA2D1, PER2, DSG3, DST, EBAG9, CHMP3, VASP, CCR1, GABRP, CLC, UACA, KCNK18, APP, JPH1, TPM1, PALM, SMURF1, P2RX4, TTK, AVPR1B, HGFAC, NF1, MAEA, SIRT1, CLCN1, GRK1, CAV2, ENG, YME1L1, CALCRL, PLG, WNT7A, HIF1AN, SCN1B, MAPK3, BAD, UBE2V1

Column: pone.0190950.s002.csv--Unnamed_98
Genes (119): ADAM15, SLC1A6, APOE, CCL24, CD86, CHRNB2, KCNH4, STK39, RELA, PREX1, CDKN2B, LUM, CD63, GHRL, SLC22A6, F2RL1, PGM5, CCDC85B, ABCA3, CFD, BARHL2, C1QB, MSX1, KCNK3, LAMB2, TRPV5, GRIN3B, FGFR3, CELSR3, KCNJ16, TIE1, FREM2, WNT2, CHRNE, ITGA1, DUSP3, BEST1, CDC42, NEFL, SPN, CACNB3, KCNJ14, PLA2G12B, GIT1, FGFR1, ATG5, PSEN2, ANGPTL4, AGTR1, TAL1, OXTR, MYLK2, NISCH, ITGB1BP1, KCNU1, POU4F3, HMGCS2, HTR2B, ELMO2, SIPA1L1, IGFBP2, ITGA6, KCNS3, CAV1, PITX1, TBX20, DNMT3B, PIK3R2, RHBDD3, ITGAV, PON1, MYF5, CCNE1, GRIA2, EGF, SLC16A8, FLVCR1, NOG, ATP5F1E, ERBB2, SOX10, ATP1B1, EIF2B4, SOX11, ABR, AFG3L2, FGFR2, EPB41L5, CACNA1I, AATF, SORBS3, MYLK3, S100A7, CTNND1, ARL6IP5, CALM2, CDKN2A, BNIP3, NF1, GDPD1, RSAD2, C3AR1, ATP6V0D1, SRGAP2, KCNG1, CACNA2D1, PTCD2, ARPP21, ATP12A, VEGFA, CRY2, TACSTD2, CUL5, ABHD12, HIF1AN, SOX2, PIGU, ADORA2A, PLCG1

Column: pone.0190950.s002.csv--Unnamed_99
Genes (115): MAP3K12, ITK, MB, BBS4, FKBP1B, KIF22, TRPV2, TAB2, GNG4, ARHGAP35, SLC16A8, CACNA1I, CIRSR, F2R, ATP1A2, AJUBA, ADAMTS5, RHBDD1, COMP, SCN5A, TCF7, ADA, NOG, ABCD4, SOD1, RDH10, MYORG, SMPD4, MTSS2, WNT7B, MYL11, HCN3, ADRB2, ARHGEF10, KLF4, SCARB1, PAG1, SIRPG, DLX2, DDC, PREX1, CUBN, OMG, RIPK2, FGFR2, SLC26A2, BCL2L11, NKX2-5, STIM2, PCDHB13, TIMP3, KCNK18, TGFA, TNK1, COL5A2, ADRB1, TRAF6, ILK, CACNA2D1, TPT1, VLDLR, FGF8, DNM2, SRF, PTPRC, FXYD2, PTPRA, P2RX4, CLIC3, RSAD2, SALL1, GRIP1, PIK3CB, BPNT2, LPAR3, BBS5, SLC16A5, CYTH3, PPP4C, SRCIN1, PLD4, KCNQ3, ACTN3, CAMK2N1, OTX2, NOX4, HTR3A, CASP3, KRTAP21-2, MSX1, FGF10, IL16, CAV3, RAMP3, LCK, CATSPER2, KCNH3, GABRP, PLA2G4C, SRGN, RASA1, GRIK5, AMH, EPHB2, IL10RB, GNPAT, SPP1, SLC12A2, NIPBL, ABCA3, NCK1, CCNB1, STRA6, MYEF2, PKD2L1

Column: pone.0190950.s002.csv--Unnamed_100
Genes (114): IGF1, JUN, PLAG1, HPN, CATSPERD, HCRT, RYK, CFTR, FGFR2, NOTCH2, GNAQ, P2RX3, CCL19, FGF1, SLC38A1, SLC30A2, KCNN4, POU3F2, SPDEF, RAD9A, ATP6V1G3, MAP3K11, GRIN3B, PTPRO, PPP2R1A, DOCK7, GNA15, NAPEPLD, EIF2B2, CASQ1, ABR, HLA-DRB1, SPTAN1, EIF2AK2, SNX8, ANO10, CACNA1H, SLC30A1, PPM1F, RXFP3, GHRL, NPR2, TNIP1, SORBS3, CAV3, SLC16A5, MTMR2, AFG3L2, NFATC3, SPO11, NEURL2, SLC12A5, BAG4, LIM2, NR0B2, EPHB2, NRDC, EGF, CDH2, RIGI, MNDA, ERBB2, PAK2, CD63, ADIPOQ, TRPM4, CHRND, LAT2, KCNC3, PREX1, SFRP2, ARHGAP35, SLC30A8, SHH, NTRK2, KCNJ8, GCLM, TMIE, CFD, HOXD3, COL18A1, IRX5, TWF2, MYLK2, NPPA, NDFIP2, CORO1A, CACNA1G, DRD2, ABCB10, ADRB2, ABCD4, ATP6V1A, SMPD4, SHANK1, ONECUT1, TPD52L1, CCT8L2, CDHR5, FGF23, CTNNB1, UPK3A, FBXW11, RAMP3, ANO9, KCNC4, SPARC, AVPR1A, APOH, ARHGAP1, CAV1, LIMS1, MET, AATF

Column: pone.0190950.s002.csv--Unnamed_101
Genes (112): IFI16, CCL5, CLEC7A, TRPM6, PKD2L1, PDE4A, DRD2, FGF21, SLC30A2, RAC1, STRAP, GSK3B, SH3GLB2, LMLN, DNAJA3, ENO1, RAPGEF3, REN, RASIP1, CSK, CACNA1H, APBB1, ABCD4, TBX5, KCNC2, CYTL1, CHAT, GABRA5, COL2A1, CHRM1, BMPR1A, CACNB3, RAB27A, RHOA, ATP6V0E2, MAPK11, IFT88, ATP6V1B1, ADRB2, MAPK8IP2, DOCK7, RARRES2, ACTN3, ABI2, ERBB2, CCKBR, SLC38A1, FYB1, CTTN, CCN2, GHRL, HIF1A, KIF22, MAP2K6, CTNNA1, NR2F2, CD86, CST3, VASP, SCN7A, KCNJ9, CLCA1, TULP3, MEF2C, C1QB, PTPRU, MAP3K3, CREB3, SLC1A1, APOE, PLAT, KCNH4, TRPC1, SHH, MARVELD2, SNX18, GAS6, DLL4, BASP1, FGF23, CASP2, NECTIN1, CYP17A1, MAP6, BBS4, NEDD4, ILK, CABP1, CLDN9, LAMC3, TBC1D23, PIM1, KCNJ11, ABCB10, SLC24A5, SFRP1, CCL19, CAV3, GABRA2, RAMP3, FKBP1B, FOXG1, GRM2, LIMD1, FSHB, SHANK3, MUL1, PSEN1, CATSPER3, ACTN2, ATP6V0C, ACTC1

Column: pone.0190950.s002.csv--Unnamed_102
Genes (109): SIPA1, WNT4, FZD4, AMIGO1, CDK1, IL2RA, COL24A1, AGXT, GJA4, CDH17, LIMS1, SIPA1L1, BCL2L1, CACNG6, DDR1, SLC25A10, DICER1, PRKD1, PTPRO, PLCG1, SFRP1, EVI5L, OLIG2, ATP13A3, LIPH, MEF2C, BBC3, SIRT1, HTR7, ATP6V0C, ABR, BMP10, CHRM1, ETV2, HTR3A, SMAD2, SALL3, PAG1, ATP8B1, MAP2K4, CLCA2, CNMD, CXCL12, SESTD1, TTN, RASGRP1, NOS3, KCNQ3, KDM1A, KCNJ14, ABCB10, ADCY6, SIN3B, GATA6, PXDC1, CALCA, TMEM38A, LIN7C, MSX1, TFAP2B, HPN, KIFC3, CTSK, CALHM1, NRDC, SMO, TUBB4A, BMPR2, PLD2, DST, ITGAV, HDAC1, TOLLIP, CCR1, KCNH2, PHKB, LCK, SLC1A1, IKBKB, TEK, LRP8, CCL8, HCN4, GJA1, CCR7, FGFR1, NPTN, KCNN1, ELANE, ARL2, SNAI2, LGR4, CAMK2B, KCNC4, CD19, GRM4, HSD17B12, PSEN1, GSK3B, SORBS3, FGF1, CLK2, OSR2, TNS1, METTL8, MET, TPP1, LIN7A, CSPG4

Column: pone.0190950.s002.csv--Unnamed_103
Genes (107): CFTR, ITGAL, CYS1, TNIP1, LIMD1, HAP1, NMUR1, PHF12, EFNA1, LIPF, SOX11, LEF1, CACNG6, ACTA1, ATP6V0A4, BPNT2, SLC13A5, IRF3, ARHGAP29, RRAS, PAG1, F2RL1, SELE, CNMD, CACNA1B, NECTIN1, PLAT, CACNG8, CCR7, ZNF354A, FOS, GABRA1, TNS2, SMAD2, GABRB2, ATP6V0C, MS4A2, ARHGAP35, EDNRB, LCK, PLEKHA3, PRR7, KIF22, CNTF, ADAM8, HSD17B2, STK10, ADNP, SMARCA4, KCND2, HDAC5, IBTK, CACNA1S, SLN, C1GALT1, AKT1, SERTAD2, CDH7, SLC6A18, EDN1, FGFR3, WNT1, ADAMTS1, ADORA2A, FGF18, EIF2B4, KCTD12, CAV3, PDGFB, KCNC3, MAPK8IP2, CCL19, ATP8B1, ARFGEF1, SDCBP, NKX2-6, TPCN1, DRD3, ATP13A3, IL33, RGS13, OSR1, PTK2, MYO1F, ADAM17, PKP2, KCNJ11, TRIL, BCAR1, OSTF1, SH3GLB1, TIRAP, RB1, LEMD2, SEC11C, VEGFA, KCNK15, C1QTNF6, ILK, NIPBL, SCN10A, RIPK2, TNFRSF1B, CDK5R1, CHRNA7, ATP6V0D1, SYNJ2BP

Column: pone.0190950.s002.csv--Unnamed_104
Genes (107): CHRM1, HDAC2, SOD1, MMP9, GFAP, BARHL1, ATP13A3, STRA6, COL3A1, ALOX12, LIMS1, KCNH2, STIM2, AGT, SLC6A19, RELA, JUP, CRIPT, DPEP1, CAV1, PAMR1, MAPK15, DGKA, OSR1, NDEL1, CTNNB1, BSPRY, KCNC2, FGF1, MAP3K11, CHRNA7, SPDYA, KHDRBS1, NPTN, TTN, HPN, CAPN5, RBPMS, TPP1, MYF5, RGL4, EDN1, EPHA4, ATP2A1, GREM1, GET3, RPGRIP1L, SIX1, ATP6V1B1, GNAQ, PXN, ESRRA, CD3E, CACNA1A, SLC6A18, CFD, KLF1, FYB1, SLCO1B3, CDH2, PDXP, GMIP, GPX1, ITGA5, TTYH1, GABRA5, TACSTD2, NMUR1, GNAO1, MAK, KCNIP2, AGTR1, RASIP1, GDF2, PDLIM7, TRAF2, SPP1, PTK2, CBLB, ABCA3, SNCA, ABHD5, CABP4, LRFN1, IP6K2, PLOD1, RACGAP1, CCR7, CD79A, HTR2B, ANKRD1, CD34, HOXC6, P2RY1, SCN1B, ACP5, TNFRSF12A, SCN3A, SLC3A2, MYO1C, EPHB2, TNS1, CACNG8, NCKAP1L, ZFYVE21, CHRNA10, UBA52

Column: pone.0190950.s002.csv--Unnamed_105
Genes (105): CACNA1I, TIMM10, AGAP2, ITK, NEDD4, IL2RA, ERCC2, CTNNB1, CRYGB, GAS6, DTX1, PIP4K2B, NEK1, VEGFA, HLF, MET, TNS2, TMEM37, MYO1G, GRIN2C, F2, NF1, PTK2, CLCN6, IFT88, ITGB5, EIF2B2, SLC17A7, NOG, HLA-DQA1, HTT, SCYL3, IL1B, DOCK7, PLA2G4F, CDH15, BSPRY, FGF9, PROCA1, ARHGEF38, STRN, ALOX12, TRPC1, NCK1, CASP5, TOMM7, SLC4A2, KCNK2, RAB3GAP1, EGR1, ADA, GZMM, ATP6V0A4, ATP2A1, SLC6A19, MIF, STXBP5, DRD2, SPAG9, BNIP2, SEC11C, KCNJ11, MAP1B, ESR2, ABR, CDK5R1, LTBP3, HOXB7, EIF2AK3, DUSP6, ALDOB, CHRNA1, ADIPOQ, SOX10, PDE6A, GABRR1, MAP2K4, PLCG1, DGKD, MEF2A, ERBB2, TPCN2, LAMTOR1, LIMD1, SLC29A1, EYA1, PRPH, ADAM10, SALL1, RARA, WNT3, JPH1, KCNK7, TRPM7, TAOK3, FOXA1, MAPK3, SYT1, AGT, SLC25A12, OSR1, FBXW4, VASP, BCL9, PJA2

Column: pone.0190950.s002.csv--Unnamed_106
Genes (107): PPM1F, SLC1A4, GJA4, KRIT1, LAMB2, KCNN4, SAFB, SERPINF2, PIK3CA, IL25, RIPK1, ALS2, KCNJ12, FERMT2, CLSTN3, SLC25A22, TPCN2, RHOC, GNAI3, OSR1, SH3PXD2B, LHX2, TCAP, ATP2A3, TNS1, ALS2CL, EFNA1, SNX5, KCNS3, STRN, INPPL1, ABCD4, KCNJ14, F2R, LIMS2, DRD2, TLR2, DLG4, FAS, FSHB, UPK3A, CHRD, CCN2, SPRY1, UPK1B, ADAM8, FGD6, IL1B, FBXO2, MLC1, KCNH2, CACNG6, PTPRC, SLC34A3, CACNB3, ERRFI1, DRD5, CD63, NIPBL, UBB, CACFD1, SIX2, CDH7, SLC27A1, TNK1, P2RY1, MINK1, SRSF2, NPNT, WNT11, INTU, GPX1, GAS1, RIGI, PRL, CSNK1G2, SERPINE2, SCN1A, ANAPC2, GSK3B, ACR, API5, GCG, TP53, TIMM8B, PAMR1, SCN7A, CAV1, CCL2, RGMA, GDF10, PAK2, UQCRC2, ADAM15, LDLRAP1, SHANK3, MAP3K6, SNX18, ADRB1, GREM1, FAAH, TGFB1, LPAR2, RELA, NF1, CD34, LPAR3

Column: pone.0190950.s002.csv--Unnamed_107
Genes (102): KCNK2, GRIA4, SLC1A6, SIPA1, PTPRU, NKX6-2, SLC4A11, PPT1, PTH1R, EVX2, DVL1, HOXA5, ATP1A1, MYEF2, SRGAP2, DRD2, RHOC, CNTNAP1, SP1, TGFBR1, CHRNA7, ALS2, SLC26A4, CTNNB1, OXTR, FKBP1B, RET, PTGS2, IGFBP3, ENO1, SV2A, CASS4, PDGFB, COL9A1, SALL3, SLC12A2, MAP2K7, ADAM10, MRPL45, REN, SLC2A8, HABP4, CDKN1C, NT5E, VEGFA, GZMM, ZP3, EIF2B3, VASP, RHOA, KCNJ18, SLC17A3, BEST4, CPVL, SYNGR3, GREM1, TRPC1, CACNA1B, AFP, PTK2, MUL1, MAS1, ASTL, TBC1D17, TP53BP2, WNT5A, ATP2C1, TAF4, ITPKB, EPB41L5, SLC27A1, IL13, ACTG1, AVPR1A, SLC11A2, EIF2AK2, BARHL2, GJA4, LIN7B, MEF2C, HS1BP3, APC, SMARCA4, RPS27A, BEST1, CACNB3, CLEC7A, HOXC4, ERF, PLA2G10, SOX2, BCL2L1, JAK2, FGF19, MAPK3, CDH26, CD3E, TNS2, BBS5, CACNG8, SCN1B, IGFBP5

Column: pone.0190950.s002.csv--Unnamed_108
Genes (103): PIP5K1A, HOXD13, EPS8, PTH1R, DYNLT1, TSPAN12, PIK3CB, SMARCA4, SOST, ATP5PO, MEF2A, SOX8, KCNS3, RGS2, CTRL, WNT10B, DNM2, SCN3A, DLX2, NCKAP1, MAP2K7, CNTF, CHRD, NCOR1, MLC1, FZD2, TBC1D28, GHRL, CCR7, DSC1, RASIP1, SLC30A8, SCN4A, CHRND, HTR3B, THBS1, IRF3, FERMT2, APC, CAV1, SNX9, SLC1A6, COP1, ADGRL1, PLCZ1, SOX2, ATP6V1B1, SLC16A3, KCNV1, RAB3IP, KCNK4, DLG4, HIF1A, SIPA1L1, SPP1, PLD6, ABCB10, ARNT, PMPCB, SLC32A1, LGR4, EIF2S1, FUT8, TLR4, CCR1, ADORA2A, TPCN2, CBL, P2RX4, SLC30A6, SIPA1, TPPP, EGR1, SFRP1, HACD3, CD46, INHA, DYRK3, CD19, MYC, TNFRSF10B, ATP2C1, FSTL3, PIP5K1C, LMCD1, MT3, COL25A1, PLA2G4F, SLC30A4, LHX1, GNA15, RXRB, XCL1, ANGPT4, KCNE3, STRADA, ACR, GABRG1, SLC20A1, TPM1, CACNB3, SYT1, REST

Column: pone.0190950.s002.csv--Unnamed_109
Genes (100): PTPN1, INPP5J, DNAJA3, CALCA, RELB, CD207, PSEN1, NPTN, PDLIM5, LIN7C, SMAD2, SMAD7, ERBB2, STAT5B, SESTD1, C1GALT1, LAT2, GCK, TGFB1, IL6R, GJA1, AVPR1A, IL12B, NAALAD2, SLC4A7, EZR, MEN1, VASP, GIPR, RHOU, CCR1, CCDC80, RERG, CASS4, TRPM2, BMPR1A, CCL3, GLRA1, KCNAB3, ELANE, RARA, CPVL, ARHGEF38, CNTN2, FBXW4, SLC10A6, NDUFAF4, SNCA, GABRB2, BGLAP, LBP, TTYH2, RIGI, NDEL1, KCNJ14, PRL, MMP23B, XCL1, CNTNAP1, PTPRC, ULK2, SPRY1, ADORA2A, CHUK, JAK2, P2RX3, KLF2, COL8A2, HDAC2, CADM3, FARP2, FKBP1B, ATP6V0C, PRKACA, SNAI2, HEY1, CD36, CHRNB1, KCNE3, NTN4, WNT1, UPK3A, PLA2G15, FGFR3, CD9, AGAP2, CGRRF1, ITGAV, GRIN2D, PLA2G4F, CATSPER1, HTR2B, RRAS, MSX2, UTS2R, NEUROD6, IGF2BP1, JPH1, SLC39A1, PICALM

Column: pone.0190950.s002.csv--Unnamed_110
Genes (96): LRP4, AJUBA, GDF2, TLE2, ADAM17, CD79A, CCL19, DST, RNF20, NDNF, PTPRC, FGF1, LIMK1, SLC17A8, KCTD8, LYPLAL1, ATP13A3, SLCO4A1, CPLX2, FGF10, LPAR3, FBXW4, HCN3, ARHGAP31, CDH15, SMAD7, SCN1A, RAB27A, BTG1, JAG1, SLC24A1, SLC39A4, TGFB1, CNTNAP1, FERMT2, CPT2, AP3D1, HPN, CLK4, DYNLT1, CD36, CRK, CTRL, MEF2C, ACVR2A, TRPM2, NISCH, SPARC, CAV1, SLC22A12, ENG, VDAC1, CSK, IGFBP2, CDH2, FGFR3, CDH24, PLCG1, FZD6, SLC26A5, NLGN2, CACNA1H, APOC1, CCL21, CLCA1, DNASE2, JPH3, ELMOD1, ATP5F1A, FXN, BBC3, KCNV2, EGR3, STRN, NRP2, CTNND1, CLCNKA, METTL8, KCNT2, CDK5, VAMP2, CHRM4, COP1, GBX2, XBP1, EPHB6, SOX2, CLN3, CELA3B, DUSP4, FOXD1, CYTH1, FKBP1B, GREM1, CALB1, MAP2K7

Column: pone.0190950.s002.csv--Unnamed_111
Genes (97): PLCG1, ID2, RIT1, ITK, CCL5, GSK3A, NDEL1, GDF5, SFRP2, CHRNB1, MS4A2, MYO1C, ALDH9A1, CPT2, AHR, SERPINE1, SCPEP1, KCNJ14, ADAM10, GABRB2, CDK5, FGFR3, MSX1, ZP3, ATP2A1, SFRP1, RASGEF1A, ATP6V0D1, SEC61A1, TRPV6, EDN1, ADM, CLK4, OSR1, CUL5, OGA, SNX16, PIK3R3, SIX1, MREG, CCL14, BCAN, ADIPOQ, PXN, KCNJ9, DLX2, EGR3, ACSL1, GCG, SOX17, ALS2CL, LIME1, CHRNA3, SATB2, RPS6KB1, ZEB2, RB1, DVL2, GNGT1, RDH8, KCNU1, ATP1B2, SHH, GREM1, ACTA1, FGD3, GABRD, BCR, ADORA2A, SLC12A2, CHRNB2, SCN1B, AMIGO1, LHX1, SP3, ADORA3, KCNC1, CDK1, PTF1A, RHOU, CEACAM1, CLCN3, ATAD1, CLCA1, VGLL2, PLVAP, SCARA3, RBM4, RDX, NAALAD2, SLC39A6, IRF3, CASS4, AFDN, APOD, IL23A, WNT16

Column: pone.0190950.s002.csv--Unnamed_112
Genes (89): SNX9, KCNIP3, SHARPIN, TNNT2, STK25, CASP1, GDF5, NDEL1, NIPBL, VWC2, WNT10B, WNT5A, SPATA17, CELA3B, YWHAZ, MALT1, CROT, PRDX3, EVX2, F2R, TRPV2, PTPN2, SLC30A4, MS4A2, VEGFA, ITGA6, SNCA, ARHGEF25, SLC22A12, MYF5, PTEN, HSD17B8, PCDHB2, CACNG6, TIRAP, DRD3, AEBP2, CABP4, KRIT1, CACNA2D1, ROBO4, CTSH, S100A7, MYH10, FGFR3, CNTN2, STIM2, SIK2, EYA1, ACTG1, ARHGAP1, PHB1, CCR3, GPR12, MSX2, AJUBA, GABRB2, KCNN4, PTPRC, PLCG1, TRPC1, FGR, KCTD16, HTR3C, FST, GABRA2, GCNT3, ARPC2, CHRM3, CD34, SLC30A5, CHRNA10, ITGA1, STK11, ITGA5, SLC22A11, LMLN, ATP4A, BCAR1, ILK, CD36, ENG, COP1, FEM1A, ECM2, SRMS, CX3CL1, EN1, P2RX2

Column: pone.0190950.s002.csv--Unnamed_113
Genes (84): KCNV2, GREM1, HTT, AQP7, GCG, HAND1, SCN5A, GDF2, ATP4A, APC, COL5A3, TRPV5, MSX2, ANKRD1, JPH1, DLG1, SLC13A4, IGFBP1, CCL5, DNMBP, MUSTN1, TGFBR1, VEGFA, DOK7, SLC30A5, SLC12A2, SOSTDC1, LIN7B, GET3, C1R, SHH, SCPEP1, RAPSN, AGRP, ASAP3, PIK3R1, HOMER1, PCDHB3, ATP1A2, JUN, EFNB3, RACK1, PNMA1, ELANE, ACSL1, CTSH, PAX2, LAT, HOXD13, SPIB, COL11A1, MUC2, CACNG8, PTK2, TMEM68, PXN, ADRA2C, UBA52, HSD17B1, TLR2, FGFR3, CCR7, KCNN4, GRIN3B, EPHB2, RHOU, DUSP4, KCNN1, FSTL3, REST, CTNNB1, ITGA7, TAOK3, SCN3B, IGFBP5, SYNPO, VCL, CALCA, NEUROG1, BTG2, GDF10, FARP2, SLC39A3, ZDHHC17

Column: pone.0190950.s002.csv--Unnamed_114
Genes (85): ZDHHC17, GRIN3B, AXL, ING1, CDK1, ATP6V1B1, CACNA1I, CACNA2D1, EGR1, CAV1, RYK, TWF1, GSK3A, KCNJ9, ADAMTS8, KCNH3, LMLN, NODAL, ADNP, SHARPIN, PIAS4, DLX5, NID1, BNIP2, WNT4, CTSH, FAS, PGAP1, RAP1B, ITGAV, ALS2, LPXN, PLA2G12B, SLC6A12, PDLIM5, CROT, FKBP1B, F7, JUP, FOXA2, HCN3, MYH3, FGF10, ADORA2A, MAP2K1, PTPRF, SERPINF1, KCNA7, PTK2, ARHGEF25, GJA1, GAS1, HLA-DQB1, PTPA, CHRD, ATG5, TGFB1, GPX1, SERPINE2, CTNNA1, VEGFC, TET2, RAP1GAP, CRH, MYC, NR2F2, CD2AP, NAB1, CHRNB2, HLA-DQA1, HRAS, ARFGEF3, SLC34A3, OXT, EPOR, CA4, CACNB3, VMP1, GHR, MTOR, FEZF1, IBTK, MEGF10, XRCC5, TBX20

Column: pone.0190950.s002.csv--Unnamed_115
Genes (88): SLC17A7, KCNJ3, TNFRSF12A, KCNC1, DVL1, PSTPIP1, GNAT2, CCL3, MMP2, THBS3, STRN, LILRB2, LHX3, RHOA, CFD, TFAP2B, P2RY1, SCNN1G, DUSP7, CAMKK2, APBA1, BMPR2, TRPM4, PITX2, EFNA2, PNMA1, EYA1, PRSS12, P2RX4, TBX1, TNK1, URI1, CALR, CYP24A1, SEMA4F, NFATC4, FGD3, F2R, ACTN3, LRP4, EGF, GNAQ, HTT, GRIN2D, PIK3CB, HTR2B, AJUBA, UTS2R, SLCO1B3, HSD17B11, ID2, PCDHA1, IBTK, C1R, CATSPER3, SPRY1, PTPRC, ZNF384, ATP6V1E1, GRIP1, BBC3, ILK, ATP6V1B1, CXCL12, FGFR2, ADAM17, CRK, CRYM, IL12B, CLCN1, PLD2, LAMB3, KCNJ8, DRD2, NKX2-1, KCNN1, VRK1, UBB, HLA-DQB1, PLD4, HLA-G, SCN5A, JMJD6, NAMPT, FZD3, TGFB1, CD74, FLT3

Column: pone.0190950.s002.csv--Unnamed_116
Genes (85): SNTB2, SLC22A6, S1PR3, MET, SDCBP, SLC6A12, CDKN1A, SMPD4, IFI6, RPS27A, NCKIPSD, PEX2, IL11, DPP9, SYPL2, MALT1, HR, CDH2, RNF20, ITGB4, SNX32, CAVIN1, ADAM17, HTR2B, SERPINE2, GDF5, SBNO2, CLDN17, SKOR1, LRP8, AAK1, BAD, RAC1, MEF2A, PTF1A, SHH, FGF18, CATSPER3, PRAG1, VIL1, KCNIP2, EIF2B1, FGF10, SOX2, ARHGEF19, PIP5K1C, ACTA2, SLC27A2, CLCN7, TFF3, LAT2, MAP2K1, CXCL12, PRSS2, AHR, JAG1, PFKM, FOXB1, ITGA2B, REN, P2RX4, TPCN1, MYO1A, SOX11, P2RX3, MMP2, MMP9, SLC1A4, KCNK15, STXBP4, PTH1R, CACNA2D1, BCAR1, APOE, SCN4A, CACNA1H, CCR1, ATP5F1C, MICU1, DMBT1, CD36, CDK5, MTOR, FLT3, DNMBP

Column: pone.0190950.s002.csv--Unnamed_117
Genes (85): GEM, ERMN, DST, EN1, CUBN, RARRES2, MAPK15, MAP3K10, ILK, KCNMB2, NRBP1, ZNF106, DLG1, CAPN2, C5AR1, KCNJ12, GRN, TGFB1, DAND5, BMP10, ADAMTS1, RHBDD2, CAMKK2, CD74, JUN, SOX8, ITGA1, ALDH9A1, KMT2E, TCN2, LHX1, TRPV5, MMP2, SLC22A7, EPB42, CTSH, CDK5R1, APOD, ATP5F1A, CCL19, F2RL1, DPEP1, SNX33, NIPBL, PVR, HSF4, ITGA5, ADAM17, EPHB2, LAT, RDH12, FZD2, SLC26A2, SCN11A, SLCO1B3, LAMTOR3, CRHR1, SCX, BAG4, LIMA1, TRIL, PKDCC, HRG, KCNJ9, CALHM1, AVPR1A, GABRG1, DICER1, SCN5A, RAP2A, ACD, SLC7A10, KCNIP2, UBE2V2, CHAT, FGD3, VDAC2, CSK, SHANK3, RAMP2, GCGR, SLN, LIF, CHRNA10, CTNNB1

Column: pone.0190950.s002.csv--Unnamed_118
Genes (82): CCR7, GBX2, MESP1, SHANK3, KCNG2, CCR10, EGF, FGF10, PSEN1, KCNJ18, CAMKK2, LILRB1, DPP9, CAV1, EPS8, WNT6, SNAI2, PXK, C1QTNF7, ATN1, WNK4, PITX1, BNC1, SLC16A7, TRPV2, THEM4, EYA1, CCL2, NEXN, HTR3E, KCNV1, GOPC, SMARCA4, PDLIM5, NKX2-5, PIK3CA, HLA-DQB1, CTSG, GHR, ASCL1, AGT, SCN1B, CALD1, CFTR, LAMA3, STC1, ZNF384, PXN, ROBO4, UCN, PODN, RAP1GAP, ARHGEF16, TBX5, TWF1, ADAM10, SLC27A2, SCN5A, ADAM8, TPCN1, IYD, PAM, KCTD13, GPR149, TRAF2, P2RX4, TAC1, FLVCR1, GDF9, PLCG1, PRKCG, PTK2, CCL21, FKBP1B, NAALADL1, LIN7A, ALS2, KCNK7, CYP11A1, TIMM13, DAB2, ENKUR

Column: pone.0190950.s002.csv--Unnamed_119
Genes (77): SLC30A1, GAS6, KCNT2, SHH, YES1, CDA, SLC22A6, SDCBP, ADNP, ALS2, CORO1A, ANO6, CDH3, MUC2, SLC18A2, RPGRIP1L, HOMER1, CHRNE, P2RY1, THPO, RDH10, TP53, PLEKHA4, FGF5, GRM4, NF1, RGS17, CHRNA10, TMEM17, DUSP7, ITGB7, BRCA1, BDH1, SCNN1B, RHBDD2, KCNJ12, LIMS1, CCN2, SLC7A10, PSEN1, COL11A1, LMLN, THBS1, PRR7, SLC17A2, CAPN3, BCAR1, TRIM24, PIK3CG, WNT3, GAPVD1, LUM, SRI, PPP3CC, ARHGEF19, ELK3, JUND, SCG2, TOMM40L, SCARF1, PLXND1, FSTL3, MUSTN1, VEGFA, CDKN2AIP, CAV2, BBC3, MAFA, SLC16A1, TRPV5, PRSS55, HEXA, NDE1, SRCIN1, CNTF, PTGS2, CACNA1I

Column: pone.0190950.s002.csv--Unnamed_120
Genes (79): SLC5A8, MTOR, VTN, SERPINB5, TLR4, KCNJ18, KCNIP2, BDNF, LIMA1, ID2, KCNA7, MSH4, PNMA1, GABRA5, PSEN1, SLC16A7, SMURF1, GPX1, SLC16A8, RYK, DMBT1, CHRNB2, CX3CL1, MAP3K4, PIK3R1, ANAPC2, CRYAB, NPPB, ADORA2A, PHIP, PICK1, OTP, BCR, CAPN3, ADM, KCNU1, PALS1, SUCO, UTS2R, SLC4A9, SLC25A2, CFH, SNAI1, F2R, LHX1, RABGAP1, TRPV2, DLX5, TGFB1, CAD, TGFBR1, PLEK, IRS1, CXCL12, MPP7, SFRP2, PDLIM2, ARHGEF2, C1QB, AGT, LCK, TFF2, SYNPO, SYNDIG1, UBA52, GABRA2, SIN3A, HCRT, SOX17, ADRA2C, KCNAB2, ADORA3, CTSG, CCL19, CDK1, LHFPL5, CCL2, KLK2, CHRNA10

Column: pone.0190950.s002.csv--Unnamed_121
Genes (77): CCL2, LAMC2, CHRNB4, CHRM4, KCNV1, ATF5, KCNJ12, CCL28, TWF2, LAT, ARHGEF2, MYH10, CDK5, TULP3, MAP2K1, RYK, AVIL, FIGNL1, XCL1, MYOD1, PRSS55, HDAC2, TRPC1, SERPINF1, DLG1, ST7L, CRK, CUL5, IRF4, FBXO45, NR2F2, CCL8, LMTK3, CLDN22, MARK2, FOXG1, CACNB3, SLC26A5, KCND2, ALX1, MET, PTGDS, CHRNA7, AKAP7, ARHGEF16, GABRR1, PEAK1, COL2A1, NR3C1, HLA-DQA1, GNB1, TRPM7, SOX8, SLC7A8, RIPK1, MAP4K2, WNT6, SLC22A6, NF2, CYP19A1, CHRNE, CORO1A, HSPA2, CX3CR1, BCR, KLK3, AKAP5, CCR3, MYLK2, TFAP2B, ZNF384, MYD88, DRD2, RAP1GDS1, TRIL, LRFN3, GLRA1

Column: pone.0190950.s002.csv--Unnamed_122
Genes (78): KCNJ3, SLN, SOD1, VEGFA, ARHGEF4, CCL5, HSPA2, MKS1, KLK2, CCL19, CTH, NKX2-1, DYRK1A, IFT88, SFRP1, MAP2K6, SESTD1, CD55, XIRP1, SLC20A2, REM1, KAT6A, KLK8, TNS1, PTK2, SOCS7, SCX, RGS3, SLC25A2, FLT3, BAMBI, KLF10, SOX2, CACNA1I, ADH7, EIF2AK3, SCN3B, LAYN, TBXT, PLXNA1, LZTS1, PFN2, CLSTN3, SLC39A2, DNAH1, CCR1, GABRA1, CACNG6, WNT1, BRCA1, EPB41L5, OSR2, KCNAB3, KCNJ18, KCNE4, PIK3CA, CTSG, ARHGEF2, PTPRC, SLC16A6, ATP4B, ACTA2, FCER1G, SCNN1B, FANCG, APOH, JMJD6, MSX1, FGF10, SLCO4C1, TSG101, SFRP2, CCR7, S1PR4, SCRIB, KATNA1, ADAM17, GABRR1

Column: pone.0190950.s002.csv--Unnamed_123
Genes (77): MYH10, SHH, AQP6, EPOR, UBB, EGF, LDLRAP1, KCNMB3, CYLD, CXCL10, PSEN1, EI24, CACNB3, SCN11A, MS4A2, ZP3, COL11A1, SRF, SMC3, BPNT2, NMUR1, SOX11, BCAR1, NIPBL, APOE, GPX1, ATOH7, ARTN, GZMB, CHRNA10, TACC3, UGT2B11, TPM1, ITGA10, CCL8, NKX2-8, IL7, CATSPER1, JUN, NEXN, STK11, DLL1, KLK3, CHRNA6, TNK2, CALD1, SLC7A11, BAMBI, ATP8B1, SFRP1, PEX7, IRF1, NAMPT, DBN1, TAGAP, SLC7A8, CADM3, VANGL2, DLG4, SCRIB, SLC8B1, CTNNB1, CACNG8, MAP3K10, PPP1R13L, KCNT2, ITGB5, LRP4, PHOX2B, DLG1, DYRK1A, CLIC3, STAT1, TRAF2, FLVCR1, CHRNA7, STOML3

Column: pone.0190950.s002.csv--Unnamed_124
Genes (77): GOPC, IGFBP5, VDAC3, RPS19, PDLIM2, S100A7, STK11, CAV2, MYH1, RAP2A, ALDH9A1, CCR7, PMP22, ATP6V1E1, CXCL10, NR2F2, CERT1, ACE, SLC39A6, CTNNB1, ZFP91, DAPK2, GHRL, GNG3, OTOA, PLEC, FRK, RGS8, TBX1, AGT, KCNG1, RASGRP1, TRPC1, LCK, ARHGEF4, FOXK1, ANO8, GRIN2C, ATP6V1D, SRGAP2, KLK8, CTSH, OSR2, TLX2, RPS27A, CHEK1, SFRP2, KCNJ8, SLC16A6, DVL1, JPH1, BATF3, LHX5, NOG, NCOA3, LPAR3, LIME1, RHBDF1, KCNV1, HCRT, SHH, RIC8B, UMOD, MMP19, FGF1, WNT3, SDCBP, CCN2, PARD6B, SLC27A5, ZACN, TCN1, KCNU1, FCER1G, F2, C6, COL14A1
